Source: Rummagene, which extracts columns of genes from supplementary tables. Genes are given as human symbols even where the study used another organism, and not in the table's order.

Genes (1977): ABCA1, ABCA9, ABCB4, ABCC1, ABCC2, ABHD11, ABHD14A, ABHD8, ABLIM2, ACAA2, ACADSB, ACAN, ACP7, ACSBG1, ACSL5, ACTR10, ACTR3B, ACVR1C, ACVR2B, ACYP1, ADA2, ADAMTS12, ADAMTS15, ADAMTS17, ADAMTS3, ADAMTS6, ADAMTS7, ADAMTSL5, ADAP1, ADAT3, ADGRL3, ADH1B, ADIRF, ADRA2C, AFAP1, AFAP1L2, AFG2A, AGRN, AHR, AHRR, AIF1, AIFM3, AK5, AK7, AKTIP, ALB, ALDH1A1, ALDH1L2, ALDH2, ALDOC, ALG10B, ALK, AMACR, AMER1, AMH, AMN1, AMOTL2, AMY2A, ANAPC15, ANGPTL2, ANKFN1, ANKK1, ANKRD20A1, ANKRD24, ANKRD29, ANKRD30BL, ANKRD34B, ANKRD50, ANKRD65, ANO3, ANOS1, ANXA3, ANXA7, AP3S1, APC2, APCDD1, APOD, APOL1, APOL3, APOO, AR, ARHGAP11A, ARHGAP44, ARHGDIG, ARHGEF15, ARK2C, ARL10, ARL2, ARL4C, ARPC5L, ARPP21, ARRB1, ARSI, ARSJ, ARX, ASCL1, ASCL5, ASF1B, ASIC4, ASPA, ASPDH, ASPHD1, ASPM, ASRGL1, ASTN2, ATAD2, ATAD5, ATF7IP, ATL1, ATOH7, ATOX1, ATP1A4, ATP5F1E, ATP5MC1, ATP5MC3, ATP5ME, ATP5MF-PTCD1, ATP5MG, ATP5MJ, ATP5MK, ATP5PD, ATP5PF, ATP6V0C, ATP6V1D, ATP6V1E1, ATP6V1G2, ATP6V1H, ATPAF1, AURKA, AURKB, AVPI1, B3GALT4, B3GNT7, BACE2, BACH2, BAHD1, BANK1, BARD1, BBOF1, BCAN, BCAT1, BCHE, BCL7B, BCORL1, BDH2, BEAN1, BEND4, BEND7, BEX1, BEX2, BEX3, BEX4, BEX5, BFSP1, BHLHE22, BHMT2, BICD1, BICDL1, BIRC5, BIVM-ERCC5, BLM, BLOC1S2, BLVRB, BMF, BMP2, BMP8B, BMPER, BNIPL, BOLA3, BRCA1, BRCA2, BRIP1, BRME1, BSCL2, BSPRY, BTBD16, BTBD17, BUB1, BUB1B, C11orf98, C16orf86, C16orf89, C18orf32, C18orf54, C1QL1, C1QL4, C1orf115, C1orf162, C1orf226, C1orf54, C1orf87, C1orf94, C4B, C4orf50, C6orf136, CA11, CA3, CA4, CA7, CAB39L, CABIN1, CABP1, CACNA1F, CACNA1I, CACNA2D3, CACNG3, CACNG4, CALCRL, CALM1, CALM2, CALM3, CALY, CAMK1, CAMK1G, CAMK2A, CAMK2B, CAPN3, CAPN5, CAPNS1, CARMIL2, CARTPT, CASK, CASTOR2, CASZ1, CATSPER2, CAVIN3, CAVIN4, CBLN3, CBLN4, CBX2, CBX4, CBX5, CBX7, CBX8, CCBE1, CCDC142, CCDC150, CCDC169, CCDC18, CCDC28A, CCDC68, CCDC69, CCDC8, CCDC80, CCDC85B, CCER2, CCK, CCKBR, CCL19, CCL3, CCL4, CCL4L2, CCM2L, CCN4, CCNA2, CCNB1, CCNB2, CCND1, CCND2, CCNF, CCNI2, CCNO, CCNQ, CD101, CD276, CD40, CD44, CD59, CDA, CDC20, CDC25A, CDC50B, CDC6, CDCA2, CDCA4, CDCA5, CDCA7, CDCA7L, CDCA8, CDH9, CDHR5, CDK1, CDK5, CDK5R2, CDKN2C, CDKN2D, CDON, CDRT4, CDS1, CDT1, CELF4, CELF6, CELSR1, CEMP1, CENPE, CENPF, CENPH, CENPK, CENPL, CENPM, CENPO, CENPU, CEP135, CEP15, CEP152, CEP170B, CEP55, CES4A, CFAP20DC, CFAP221, CFAP58, CFAP65, CFAP68, CFAP95, CFC1, CFH, CGAS, CHAF1A, CHD5, CHD7, CHD9NB, CHEK1, CHGA, CHGB, CHIC2, CHIT1, CHML, CHMP4A, CHN1, CHORDC1, CHRM4, CHRNA5, CHST11, CHST9, CIAO2B, CIBAR2, CIP2A, CISD1, CISD3, CKAP2, CKAP2L, CLDN10, CLDND2, CLEC18A, CLEC18C, CLEC1A, CLEC3B, CLEC4G, CLEC9A, CLIC5, CLSPN, CLTB, CLUL1, CLVS1, CLYBL, CMC2, CMTM1, CNGB1, CNNM1, CNTNAP5, COA3, COL11A1, COL17A1, COL20A1, COL21A1, COL22A1, COL4A1, COL4A2, COL4A3, COL5A1, COL5A2, COL6A1, COL6A2, COPS9, COPZ2, CORT, COX14, COX16, COX17, COX4I1, COX5A, COX5B, COX6A1, COX6C, COX7A1, COX7A2, COX7B, COX7C, COXFA4, CPA1, CPA2, CPB1, CPLX2, CPLX3, CPNE6, CPQ, CPXM1, CPXM2, CRACD, CRB2, CREB5, CREG2, CRHBP, CRIP2, CRISPLD2, CRYBG3, CRYL1, CRYM, CSMD2, CSPG4, CSRP1, CTF1, CTHRC1, CTRB1, CTXN2, CXCL11, CXCL14, CXXC4, CYB5B, CYGB, CYP11A1, CYP17A1, CYP26B1, CYP27C1, CYP2J2, CYP39A1, CYP3A5, CYP46A1, CYP4X1, CYS1, CYSTM1, DAD1, DBNDD2, DCHS1, DCLK2, DCLRE1C, DCN, DCX, DCXR, DDIAS, DDN, DDO, DEMA1, DEPDC1, DEPDC1B, DGCR6, DGKZ, DHRS7, DISP1, DKK3, DLG2, DLG4, DLG5, DLGAP2, DLL3, DLX1, DLX2, DMKN, DMRTC1B, DMTN, DNAAF1, DNAH14, DNAI1, DNAJB1, DNAJC12, DNAJC22, DNAL4, DNASE1, DNASE1L1, DNMT1, DNMT3B, DOC2A, DOK2, DOT1L, DPCD, DPYSL3, DRAXIN, DRC11, DRC12, DRC5, DRD1, DSCAM, DSG2, DTL, DUOX1, DUSP18, DUSP26, DYDC2, DYNC1I1, DYNLRB2, DYRK2, DYRK3, E2F2, E2F7, E2F8, EBI3, ECHS1, ECSCR, ECT2, EDN3, EEF1AKMT1, EEF1B2, EEF1E1, EEPD1, EFCAB13, EFCC1, EFHD1, EFNA2, EGFL7, EGFR, EGR4, EIF4E3, EIF4EBP1, EIF4EBP3, ELFN1, ELL3, ELN, ELOVL2, ELOVL7, EMC7, EME1, EMILIN3, EMX2, ENHO, ENTPD2, ENTPD3, EPB41L1, EPCAM, EPHB1, EPHB2, EPHB3, EPHX1, EPHX2, ERCC6L, ERFE, ERG, ERG28, ERVW-1, ESPL1, ETFB, ETNPPL, ETV1, ETV7, EYA2, EZH2, F11R, F2R, FAAH2, FABP3, FABP5, FABP6, FAHD2B, FAIM2, FAM107A, FAM110A, FAM110C, FAM135B, FAM153A, FAM162B, FAM171A2, FAM181B, FAM184B, FAM240C, FAM241B, FAM50B, FAM81A, FANCA, FANCC, FANCD2, FANCI, FANK1, FBN2, FBN3, FBXL14, FBXL15, FBXL16, FBXO2, FBXO44, FBXO46, FBXO5, FCER1G, FCGBP, FERMT1, FEZF1, FEZF2, FGD1, FGF1, FGF13, FGF22, FHDC1, FIBIN, FIGN, FIRRM, FIS1, FJX1, FKBP10, FKBP1A, FKBP1B, FKBP3, FLNC, FLRT1, FLRT3, FMC1, FNDC11, FNDC3B, FNDC9, FOSL2, FOXG1, FOXK1, FOXM1, FOXO3B, FREM2, FREM3, FRMPD3, FRMPD4, FTCD, FTH1, FTL, FUNDC1, FXYD1, FXYD2, FXYD3, FZD2, FZD3, GABARAP, GABARAPL1, GABARAPL2, GABRA1, GABRA4, GABRB2, GABRG2, GAD2, GALNT14, GALNTL5, GALR1, GAREM2, GAS1, GAS2L2, GAS2L3, GASK1A, GCH1, GCSH, GDA, GFPT2, GH1, GHITM, GIMAP4, GIMAP5, GIMAP6, GIMAP7, GIMAP8, GINS1, GINS3, GIPC2, GJA4, GJA5, GJB6, GJC1, GJD2, GLCCI1, GLI2, GLIS1, GLIS3, GLP1R, GLRA2, GLS2, GLT8D2, GMFG, GMPR, GNA14, GNB4, GNG11, GNG12, GNG3, GNG7, GNGT2, GNLY, GOLGA7B, GOLT1A, GOT1, GOT2, GP2, GPC1, GPC2, GPR143, GPR153, GPR156, GPR157, GPR161, GPR17, GPR173, GPR179, GPR4, GPR6, GPR61, GPR63, GPR83, GPR88, GPRASP1, GPSM1, GPX7, GREM2, GRIA4, GRID2, GRID2IP, GRIK3, GRIN2D, GRM6, GRP, GSKIP, GSTM3, GSTM5, GSTO1, GTSE1, GUCY1B1, H2AC11, H2AC25, H2AJ, H2BC15, H2BC26, H3C14, H3C15, H4C9, HABP4, HAGH, HAS1, HAS2, HAUS3, HCFC1R1, HCST, HDAC11, HDDC2, HDHD3, HEBP1, HELB, HELLS, HEPH, HEPN1, HES6, HEY1, HHATL, HIGD1A, HINT1, HINT2, HJURP, HK2, HLF, HMCN2, HMGA2, HMGCLL1, HMMR, HMOX2, HMX1, HOATZ, HOOK1, HOXA2, HOXA3, HOXB2, HOXC4, HOXD3, HOXD4, HPCA, HPGD, HPRT1, HRC, HRCT1, HRH1, HROB, HS3ST1, HS3ST3A1, HS3ST3B1, HS3ST4, HSBP1L1, HSD11B1, HSD17B6, HSD17B8, HSPA2, HSPA4L, HSPB2, HTR1D, HTR1E, HTR2C, HTR5A, HUNK, ICAM2, ICAM5, IDH3A, IDNK, IDS, IER5, IFI27, IFI27L2, IFITM1, IFITM2, IFITM3, IGDCC3, IGDCC4, IGF1, IGF2, IGF2BP2, IGF2BP3, IGFBP2, IGFBP5, IGFBP6, IGFLR1, IGSF3, IGSF9, IGSF9B, IL1R1, IL1RAP, IL20RA, IL33R, IL34, IL36R, ILDR2, IMPA2, IMPG2, INAVA, INCENP, INKA2, INO80C, INPP5F, INSRR, IPCEF1, IPMK, IQGAP2, IQGAP3, IQSEC3, IRAG1, IRAG2, IRF2BP2, IRF6, IRS1, IRS2, IRX1, IRX2, IRX5, ISCU, ITGA4, ITGA9, ITPKA, ITPRIPL1, JADE3, JAKMIP1, JPH1, JRK, KANSL1L, KAZN, KBTBD12, KCNA3, KCNAB2, KCND2, KCNG1, KCNIP2, KCNJ14, KCNJ4, KCNMB4, KCNT2, KCNV1, KCTD4, KDM4B, KDM5B, KDM7A, KGD4, KHDRBS3, KIAA0513, KIAA1549, KIAA1586, KIAA1958, KIF11, KIF12, KIF14, KIF15, KIF17, KIF18A, KIF18B, KIF20A, KIF20B, KIF21B, KIF23, KIF26A, KIF26B, KIF2C, KIF4A, KIF5A, KIF7, KIFC1, KIRREL1, KIZ, KL, KLF12, KLF4, KLHDC9, KLHL11, KLHL2, KLHL25, KLHL3, KLK10, KLK7, KLRC2, KLRC3, KLRK1, KNL1, KNTC1, KRT1, KRT13, KRT19, KRT2, KRT222, KRT4, KRT8, LACC1, LAMP5, LCMT1, LCORL, LDHD, LDLRAD3, LDOC1, LFNG, LGI1, LGI4, LHFPL3, LHPP, LHX6, LIMD1, LIN28B, LIN7B, LIN9, LMNB1, LMNB2, LMO1, LMO3, LOC124900286, LOC124904411, LOX, LOXL2, LOXL3, LPAR6, LPIN3, LRATD2, LRFN4, LRIG3, LRP1, LRP11, LRP5, LRP6, LRRC10B, LRRC3, LRRC32, LRRC3B, LRRC55, LRRC58, LRRC70, LRRK2, LRRN1, LRRN2, LTF, LUZP2, LY6E, LY6K, LYPD3, LYPD6B, LYRM9, LYSMD2, LYST, MACROH2A2, MAD2L1, MAFB, MAGED4, MAGEE1, MAL, MAL2, MAML2, MAMLD1, MAN1A1, MAOA, MAP10, MAP1LC3A, MAP3K1, MAP3K15, MAP3K2, MAP3K5, MAP7, MAPK3, MARCHF10, MARCHF11, MARCKS, MAST3, MATK, MATN2, MB, MC4R, MCM10, MCM2, MCM5, MCM8, MCTP1, MDFI, MDGA2, MDH1, MED13L, MED31, MEGF11, MEIS1, MELK, MET, MEX3A, MEX3B, MEX3D, MFAP2, MGST1, MGST2, MGST3, MICA, MICAL2, MICOS10, MKI67, MKRN3, MLXIPL, MMD, MMP11, MMP14, MMP15, MMP16, MMP9, MMS22L, MNMIP1, MOAP1, MORN2, MOV10L1, MPC1, MPP7, MPPED1, MRAS, MRC2, MRO, MROH7, MRPL22, MRPL41, MRPS18C, MRTFA, MSI1, MSRB2, MSTN, MT1A, MT1E, MT1F, MT1G, MT1M, MT1X, MT2A, MT3, MTCL2, MTIF3, MTUS1, MTUS2, MUSTN1, MYBL2, MYBPC1, MYC, MYCL, MYCN, MYH6, MYL12B, MYL2, MYL7, MYL9, MYLK3, MYO15A, MYO3A, MYO5B, MYO7B, MYO9B, MYOCD, MYOT, MYT1, MYT1L, N4BP2, NAA20, NAGPA, NAP1L2, NAP1L5, NAPB, NAT16, NAV1, NAV2, NBPF19, NBPF26, NCAN, NCAPD2, NCAPG, NCAPG2, NCAPH, NCDN, NCOA7, NCS1, NDC80, NDNF, NDRG2, NDUFA1, NDUFA12, NDUFA2, NDUFA5, NDUFA8, NDUFAB1, NDUFAF3, NDUFB1, NDUFB2, NDUFB3, NDUFB6, NDUFB8, NDUFB9, NDUFC1, NDUFS3, NDUFS4, NDUFS5, NDUFV2, NEBL, NECAB1, NECAB2, NECAP1, NECTIN3, NEDD4, NEDD8, NEK2, NES, NEU4, NEURL1B, NEUROD6, NFE2L3, NFIB, NGB, NHERF2, NHLRC4, NHSL2, NID2, NINJ2, NKD1, NKPD1, NKX2-1, NKX2-2, NKX3-1, NKX6-1, NLGN1, NMB, NME3, NME5, NMU, NNMT, NOS3, NOSTRIN, NOTCH1, NOTUM, NOVA1, NOX4, NOXA1, NPC2, NPM2, NPNT, NPTN, NPW, NPY, NQO1, NR0B1, NR2E1, NR3C2, NR6A1, NRAP, NRARP, NRG4, NRGN, NRN1L, NRP2, NRSN1, NRSN2, NSF, NSG2, NSUN7, NT5DC1, NTN1, NUDT14, NUDT7, NUDT8, NUF2, NUP210, NUSAP1, NXF2B, NXPH4, NXT2, OAF, OAT, OBSL1, ODAD1, OGDHL, OLFM3, OLFML2B, OLIG2, OMD, OPALIN, OPN4, ORC1, OSBPL3, OSCP1, OSR1, OTOF, OTOS, OTUB2, OTX1, OTX2, P2RY2, P3H4, P4HA1, PABPC4L, PABPC5, PACSIN1, PAG1, PAH, PAIP2B, PALMD, PAPLN, PAPPA2, PAQR5, PARD6A, PARD6G, PARM1, PARPBP, PARVB, PAX3, PBK, PBX3, PCDH15, PCDH18, PCDHA2, PCDHB10, PCDHB14, PCDHB16, PCDHB2, PCDHB3, PCDHB5, PCDHB8, PCDHB9, PCDHGA8, PCDHGA9, PCDHGB2, PCK1, PCLAF, PCP4, PCP4L1, PDE1A, PDE1B, PDE2A, PDGFRA, PDGFRL, PDK1, PDLIM4, PDYN, PDZRN3, PEBP1, PEBP4, PEX11G, PFDN5, PFKFB2, PGAP1, PGC, PGF, PGR, PHETA1, PHF11, PHF24, PHLDA1, PHYH, PHYHD1, PHYHIP, PIERCE1, PIERCE2, PIF1, PIGM, PIK3R2, PIMREG, PIP4K2A, PIP5K1B, PIPOX, PIR, PITHD1, PKD1L2, PKIG, PKMYT1, PKNOX2, PLA1A, PLA2G4C, PLAAT1, PLAAT3, PLAAT4, PLAG1, PLEKHA8, PLEKHB1, PLEKHG2, PLEKHG4, PLK1, PLK2, PLK4, PLK5, PLOD1, PLOD3, PLXNA1, PNLIP, PNMA5, PNMA6F, PNMA8C, PNOC, PNP, PNPLA4, PNPLA5, POC1A, POLB, POLD4, POLH, POLQ, POLR2I, POLR2J2, POMK, POMP, PON3, POSTN, POU2AF1, POU2AF3, POU3F2, PPCS, PPM1H, PPP1R14A, PPP1R1B, PPP1R36, PPP1R3E, PPP1R7, PPP2R2C, PPP2R3B, PPP4R4, PRB2, PRC1, PRCD, PRDX5, PRICKLE1, PRIM1, PRKAA2, PRKAR2B, PRKCG, PRKCZ, PRL, PRLHR, PRMT8, PROCR, PROM1, PROX1, PRR11, PRR13, PRR29, PRR5, PRRT1, PRRX1, PRSS1, PRSS12, PRSS2, PRSS3, PRTG, PSD, PSMA3, PSMA6, PSMB10, PSME1, PSME2, PTAR1, PTCH1, PTER, PTGDS, PTGES3L, PTGFRN, PTK7, PTPN5, PTPRN, PTPRR, PTPRS, PTPRZ1, PTRHD1, PTS, PTTG1, PXDN, PXYLP1, PYCR1, PYDC1, PYGO1, PYURF, PZP, QDPR, RAB26, RAB34, RAB39A, RAB3A, RAB40B, RAB4B, RACGAP1, RAD51, RAD51AP1, RAD54B, RAD54L, RALGPS2, RANBP17, RANBP3L, RAP1GAP, RAPGEF3, RAPGEF4, RAPGEFL1, RARA, RARRES2, RASA4, RASAL1, RASD2, RASGRF2, RASL11A, RAVER1, RBFOX1, RBFOX3, RBM12B, RBM14-RBM4, RBM15, RBM20, RBP4, RBP7, RBX1, RCAN2, RCC1, RCC2, RCOR2, RECQL4, REEP6, RERG, RERGL, RESP18, RFX3, RGMA, RGN, RGS14, RGS17, RGS20, RGS4, RGS5, RGS7, RHBDL1, RHCG, RHOD, RHOV, RIDA, RILP, RIPOR2, RIPPLY2, RNASE1, RNASEK, RNF122, RNF169, RNF181, RNF182, RNF2, RNF208, RNF212, RO60, ROBO1, ROGDI, ROR1, ROR2, RPL21, RPL34, RPL36AL, RPP25L, RPS12, RRM2, RSPO2, RTBDN, RTKN2, RTN4RL1, RTP4, RUMY1, RUMY2, RUMY3, RUMY4, RUNDC3A, RUNDC3B, RXFP1, RXRG, RYR2, S100A1, S100A13, S100A14, S1PR2, SACK1D, SALL3, SALL4, SAP18, SAPCD2, SBSN, SCARF2, SCG5, SCGB1D2, SCGN, SCML2, SCN1A, SCN1B, SCN2B, SCN3A, SCRT2, SCUBE2, SCUBE3, SDC1, SDC3, SDCBP2, SDK2, SDS, SEC11C, SELENBP1, SELENOM, SELENOW, SELL, SEMA3D, SEMA3E, SEMA3G, SEMA4A, SEMA5A, SEMA5B, SEMA6C, SEPTIN4, SEPTIN9, SERGEF, SERINC2, SERINC5, SERP2, SERPINB1, SERPINB9, SERPINF1, SERPINH1, SERPINI1, SERTM1, SETBP1, SETD5, SFN, SFTPC, SFTPD, SGO2, SH2B2, SH2D5, SH3GL3, SH3PXD2B, SH3RF2, SH3RF3, SHCBP1, SHD, SHE, SHMT2, SHTN1, SIAH2, SIGIRR, SINHCAF, SIPA1L3, SIX3, SIX4, SKA3, SKP1, SLC12A5, SLC13A3, SLC16A10, SLC16A11, SLC16A7, SLC17A7, SLC22A15, SLC22A3, SLC25A18, SLC25A22, SLC25A23, SLC25A28, SLC25A4, SLC26A1, SLC26A4, SLC26A8, SLC29A2, SLC2A10, SLC2A12, SLC2A4, SLC32A1, SLC39A12, SLC44A5, SLC48A1, SLC49A3, SLC4A11, SLC4A7, SLC5A3, SLC5A9, SLC60A1, SLC60A2, SLC67A2, SLC6A13, SLC6A16, SLC6A17, SLC9A6, SLCO5A1, SLFNL1, SLIRP, SLITRK2, SMAD1, SMAD5, SMC2, SMC4, SMDT1, SMIM10L2A, SMIM10L2B, SMIM24, SMIM43, SMKR1, SMOC1, SNAP25, SNAPC5, SNCA, SNCB, SNCG, SNRNP25, SNRPC, SNRPN, SNU13, SOD1, SOSTDC1, SOWAHA, SOWAHC, SOX10, SOX11, SOX12, SOX13, SOX2, SOX4, SOX5, SOX6, SOX7, SOX8, SPAG5, SPAG6, SPAG7, SPATA18, SPC24, SPCS1, SPDYE2, SPDYE5, SPDYE6, SPINDOC, SPINT2, SPMIP6, SPRR3, SPRYD3, SPSB1, SPSB4, SPX, SRP14, SRP19, SRRM4, SST, SSTR2, ST6GALNAC1, ST8SIA1, ST8SIA2, ST8SIA3, STAR, STAT4, STAT6, STBD1, STEAP3, STEAP4, STIL, STING1, STK17A, STK17B, STK32B, STOM, STON1, STON2, STOX1, STRC, STRIP2, STXBP4, STXBP6, SULF2, SULT1A1, SULT1A3, SULT4A1, SUSD5, SUV39H2, SVBP, SVIP, SVOP, SWT1, SYN1, SYN2, SYNDIG1L, SYNPO2L, SYNPR, SYP, SYPL2, SYT5, SYT6, SYTL5, TAC1, TAC3, TACC3, TACR1, TAF9, TAGLN3, TANC1, TBC1D16, TBCA, TBR1, TBX1, TBX21, TBX3, TCEAL2, TCEAL3, TCEAL4, TCEAL7, TCF12, TCF19, TCF3, TCF7L1, TDRD9, TEF, TEK, TEKT3, TENM3, TENM4, TESC, TESPA1, TET1, TET2, TET3, TEX14, TEX26, TFAP2C, TFAP4, TFPI, TGFB2, TGFB3, TGFBR3L, TGM2, THAP2, THBS2, THBS4, THOC7, TICRR, TIGD5, TIMELESS, TIMM10, TIMP4, TINAGL1, TKTL1, TLCD4, TLE3, TLL2, TM6SF2, TMA7, TMC2, TMEM108, TMEM126A, TMEM130, TMEM131L, TMEM132C, TMEM132E, TMEM141, TMEM14B, TMEM151B, TMEM169, TMEM176B, TMEM191C, TMEM200C, TMEM208, TMEM219, TMEM255A, TMEM256, TMEM271, TMEM272, TMEM45A, TMEM79, TMEM88, TMEM97, TMPO, TMPRSS3, TMPRSS9, TMSB15A, TMSB15B, TMSB15C, TMSB4X, TNC, TNFRSF19, TNFRSF6B, TNFSF10, TNFSF12, TNFSF13, TNFSF9, TNNC1, TNNC2, TNNI3, TNNT1, TNRC18, TOMM6, TOMM7, TONSL, TOP2A, TOX3, TP53TG3D, TPD52L1, TPO, TPRG1L, TPX2, TRABD2A, TRAM2, TRAPPC2L, TRAPPC6A, TRAPPC6B, TRDN, TRERF1, TREX1, TRIB2, TRIB3, TRIM24, TRIM58, TRIM67, TRIM71, TRIO, TROAP, TRPM6, TRPM8, TRPV2, TSHR, TSHZ1, TSHZ3, TSPAN1, TSPAN11, TSPAN12, TSPAN18, TSPAN7, TSPYL2, TSR2, TSSK3, TST, TSTD1, TTC12, TTC22, TTC28, TTC39C, TTK, TTR, TTYH3, TUBA4A, TUBA4B, TXLNB, TYMS, U2AF1L4, UBALD2, UBE2C, UBL5, UBXN10, UBXN7, UCHL1, UCHL3, UGP2, UHRF1, UQCR10, UQCRB, UQCRH, UQCRQ, UROS, USH1C, USP49, UST, VAMP5, VAMP8, VANGL1, VANGL2, VASH2, VAV2, VAX1, VCAN, VEGFA, VEGFD, VGLL4, VIP, VIPR1, VIPR2, VN1R1, VSIG2, VSNL1, VSX1, VTI1B, WARS1, WASHC3, WDCP, WDR62, WDR76, WEE1, WFDC2, WIPF3, WNT10B, WNT5A, WNT7B, WSCD1, WSCD2, XKR6, XRCC2, XYLB, XYLT1, YBX1, YJEFN3, YOD1, YWHAH, ZBED4, ZBED6, ZBTB10, ZBTB12, ZBTB20, ZBTB37, ZBTB8B, ZC3HAV1L, ZCCHC12, ZEB1, ZFHX4, ZFP36L2, ZFP69B, ZFPM2, ZFR2, ZIC5, ZMAT2, ZMIZ1, ZMYM1, ZMYND12, ZNF107, ZNF121, ZNF124, ZNF221, ZNF253, ZNF286A, ZNF300, ZNF354C, ZNF365, ZNF460, ZNF462, ZNF469, ZNF486, ZNF491, ZNF503, ZNF516, ZNF518B, ZNF540, ZNF555, ZNF625, ZNF646, ZNF669, ZNF678, ZNF681, ZNF696, ZNF697, ZNF699, ZNF703, ZNF704, ZNF736, ZNF74, ZNF750, ZNF8, ZNF831, ZNF850, ZNF852, ZNF891, ZNF90, ZNF93, ZSCAN22, ZSCAN23, ZSWIM4, ZWINT
Column: 40478_2022_1463_MOESM1_ESM.xlsx-Table_2_meta_dz_signature-identifier; 40478_2022_1463_MOESM3_ESM.xlsx-Table_2_meta_dz_signature-identifier

Paper: PMC9590174 (part 2 of 2)
